Gene lists read by software from the paper's tables and supplementary files (Rummagene). Names were converted to human gene symbols, whatever the organism studied; row order is not kept.

Genes (30): KNL1, PANX3, SP7, ANLN, COL10A1, POLH, MDFI, DLGAP5, PTH1R, SAMD5, ALPL, SOX11, RHBDL2, LEF1, COL24A1, TMTC2, CCN4, CTHRC1, PRR11, SPDL1, MMP13, CCNB2, COL11A1, MMP9, FBN2, IFITM5, GNPNAT1, HAPLN1, IBSP, NDNF
Column: ebm-249-10161.nxml-TABLE_1-Symbol

Genes (29): KRT2, FOSB, FABP4, DSC1, CP, ENAM, CMYA5, SYPL2, MYBPC1, WNK2, ADIPOQ, SORBS1, C7, GPRC5A, ATP1A2, TINAGL1, KCNAB1, HMCN2, PLIN4, G0S2, HBA1, HBB, ADCY5, RGS6, KRT1, HBA2, PIGR, XKR4, LDB3
Column: ebm-249-10161.nxml-TABLE_2-Symbol

Genes (32): IFT172, WDR4, ZNHIT3, CETN3, FAF2, AMZ2, CDC23, MRPS27, WDCP, CCDC30, WDR70, SLU7, CSTF3, GPBP1, MED7, KCTD2, JRK, ZFP62, SERPINA11, ERCC8, DZANK1, TARDBP, MTNAP1, APOC3, GIN1, DNAJC7, WDR41, TTC23L, UIMC1, DROSHA, SF3A3, MRNIP
Column: DataSheet1.pdf-2-RECQL5

Genes (14): ALDOB, CLEC3B, AFM, MT-CO1, HSD11B1, RAMP3, G0S2, TM6SF2, RIPPLY1, BAAT, UROC1, APOC1, HJV, OPRPN
Column: DataSheet1.pdf-3-APCS

Paper: PMC11222325
